Paper: PMC12077288
Gene lists read by software from the paper's tables and supplementary files (Rummagene). Names were converted to human gene symbols, whatever the organism studied; row order is not kept.

Column: MOL2-19-1493-s002.pdf-0-Number_of_MM_1322212341222113234203242133212211na32na52nana3na223na2nana00121_Gene
Genes (61): MST1, MAP3K5, KDR, EPHA7, INSR, AR, TET2, EP300, IRS2, KAT6B, PRG4, MAP3K11, PHLPP2, ID1, MLH1, H3-3A, PIK3CG, PRDM1, MAP3K4, MAP3K6, GRID1, MSH2, BRCA2, HSP90AB1, EPHB6, CEBPA, MYO3A, BPTF, FOXA1, ARID1A, SMO, MAP3K9, FANCA, IDH1, XPC, ATM, XPA, PAX5, ERBB3, NOTCH4, PTCH1, COL22A1, CHEK2, CHD1L, GNAS, ROS1, SOX9, EP400, JAK3, KMT2C, ADGRA2, LTK, CIC, KDM5A, NOTCH1, DDX11, GRB7, KMT2D, CDKN2A, TNFAIP3, MRE11

Column: MOL2-19-1493-s003.docx-1-ABL1
Genes (39): AKT1, AR, EMSY, ARFRP1, BCL2, BIRC7, BPTF, AXIN1, BCL6, AKT3, ATR, ARID2, ASXL1, ARAF, ABL2, ARID1A, ALK, BCL2L2, BRCA1, BRIP1, AURKA, BUB1B, ATM, AKT2, APC, BRAF, BAP1, BAG4, BCL2L1, BIRC2, ARID1B, BRCA2, BLM, BCOR, AURKB, BCL11A, ACVR2A, ATRX, BCL2A1

Column: MOL2-19-1493-s003.docx-1-CARD11
Genes (39): CHD1L, CDC6, CIC, DCUN1D1, CDK12, CREBBP, DDX3X, CCND3, CD79A, CHEK2, CDH5, CDC73, CASP8, CKS1B, CDKN2C, CEBPA, CD79B, COL22A1, CDK8, CDK6, CDK4, CDH1, CHEK1, CTNNB1, CDKN2A, CDKN1B, CRKL, CTCF, CCND2, CCND1, CDH2, DDR2, DDX11, CBL, CDH20, CCNE1, CDKN2B, CHD1, DAXX

Column: MOL2-19-1493-s003.docx-1-DICER1
Genes (39): EIF5A2, FANCC, FANCD2, ERBB2, FANCF, EPHB1, FANCG, E2F3, EZH2, ERCC4, EPHB4, FAS, DYRK1B, ERCC5, AMER1, EPHA3, ERCC2, FANCE, EEF1A2, ERBB4, ETV1, ELK3, EPHA5, EGFR, EPHA7, FGFR1, ERCC3, ESR1, DNMT3A, EPHB6, ERBB3, EP300, FBXW7, FBXO11, FGFR2, FADD, EP400, EPHA6, FANCA

Column: MOL2-19-1493-s003.docx-1-FGFR3
Genes (39): FLT3, IKBKE, HOXA3, GPC5, HRAS, GNA11, IGF2R, ADGRA2, FOXL2, GRID1, GATA2, GATA6, FH, IDH1, IGF1R, GAB2, FLT1, FOXP4, H3-3A, GNAS, GUCY1A2, HMGA2, GRB7, FGFR4, IDH2, ID1, GRB2, GNAQ, GATA3, HNF1A, HSP90AA1, FOXA1, IL7R, GATA1, GABRG1, H3C2, FLT4, FOXO1, HSP90AB1

Column: MOL2-19-1493-s003.docx-1-INHBA
Genes (39): KDM5C, MAP2K1, JAK2, MAP4K4, LGALS7, MAP3K8, INSR, MAP3K4, KRAS, MAP3K13, MAP3K3, LTK, KDM5A, MAP3K9, MAP3K5, MAP3K1, KEAP1, MAP3K6, MAP2K5, MAP3K7, MAP4K3, MAP2K2, MAP2K4, MAP3K11, MAP2K7, MAP3K2, KAT6B, KIT, MAPK1, MAP3K12, MAP2K6, MAP3K14, MAFA, KDM6A, JAK3, KDR, JUN, JAK1, IRS2

Column: MOL2-19-1493-s003.docx-1-MAPK10
Genes (39): MRE11, MYOC, MED12L, MYB, MYO3A, MYD88, MUTYH, NCOA2, MSH6, MLH1, NF2, NBN, MCL1, MAPK9, MSH2, NCOA3, MDM4, MPL, MET, MED29, MED12, MEN1, MYO5B, MITF, MDM2, MAPK7, KMT2D, MYCL, MED13, MST1, MYC, KMT2C, NF1, MRAS, MAPK8, KMT2A, MYCN, MTDH, MTOR

Column: MOL2-19-1493-s003.docx-1-NFE2L2
Genes (39): PREX2, PHLPP2, PAX5, NOTCH4, NKX2-1, PBRM1, PIK3CG, PIK3CA, PRDM1, PRKCG, PAK3, PLCG1, PRDM9, PDGFRA, PPM1D, NOTCH2, NGFR, PDGFRB, PIK3R2, PAK1, NOTCH1, NTRK1, OR5L1, PIK3R1, PARP10, CCN3, NOTCH3, NTRK2, PHF6, PIK3C3, NRAS, NTRK3, PRG4, PAX9, PPP2R1A, POU1F1, PALB2, PHGDH, NPM1

Column: MOL2-19-1493-s003.docx-1-PRKCI
Genes (39): SMO, REG4, ROBO1, SLIT2, ROS1, RAB25, SHC1, RSPO3, RSPO2, RPTOR, RAC1, SMARCA4, SMAD2, RRM2B, SMAD3, SMAD4, PTP4A1, PTPN11, PTCH2, SMURF1, RUNX1, RET, RAB23, RB1, SETD2, RNF43, SF3B1, RAF1, PTP4A3, PTK6, PTCH1, RPS6KB1, SFTPA1, SMARCB1, ROBO2, RICTOR, RARA, SKP2, PTEN

Column: MOL2-19-1493-s003.docx-1-SOCS1
Genes (39): SOX2, TP53, XPA, TBX3, SPOP, U2AF1, TSC2, NSD3, TRAF2, YAP1, TMPRSS2, YWHAZ, STK11, ZRSR2, SRSF2, TERT, YWHAB, SOX9, VHL, WT1, VEGFA, YWHAQ, ZNF217, TSHR, WSB1, SRC, XPO1, TP63, TBX22, TGFBR2, SUFU, TET2, SOX10, TSC1, USP9X, XPC, TP73, STAT3, TOP1

Column: MOL2-19-1493-s003.docx-2-Gene
Genes (12): MRE11, ATM, PALB2, MAP3K6, XPC, NF1, PTCH1, CDKN2A, XPA, MC1R, JAK3, BRCA2
